Gene lists read by software from the paper's tables and supplementary files (Rummagene). Names were converted to human gene symbols, whatever the organism studied; row order is not kept.

Genes (7): KMT2D NFE2L2 TSC1 RIT1 PIK3R1 FGFR1 CDKN2B
Column: CJP2-6-40-s001.docx-3-AKT1
Caption: −20 °C for batched formalin‐free processing. For complete processing schedules see supplementary material, Tables **S1**  Supplementary materials and methods Figure S1. Summary of sample preparation, DNA extraction and sequencing and bioinformatic pipeline Figure S2. DNA extraction and sample preparation for DNA sequencing using a QIAseq targeted human lung cancer panel Figure S3. Summary of genetic findings from paired PFPE and FFPE tumour blocks, Temno tumour biopsies and tumour FNA samples Figure S4. Representative PD‐L1 immunohistochemistry Table S1. PAXgene® tissue processor schedule Table S2. Formalin processing schedule Table S3. Genes included on the human lung cancer QIAseq DNA panel Table S4. Variant detection  Click here for additional data file

Genes (6): KRAS CREBBP PIK3R2 ROS1 NF1 U2AF1
Column: CJP2-6-40-s001.docx-3-ALK

Genes (6): CTNNB1 RUNX1T1 FGFR3 PKHD1 LRP1B NOTCH1
Column: CJP2-6-40-s001.docx-3-AMER1

Genes (6): FHIT SETD2 MAP2K1 NRAS DDR2 PTEN
Column: CJP2-6-40-s001.docx-3-APC

Genes (6): PTPRD SMAD4 MDM2 NTRK1 GRM8 EGFR
Column: CJP2-6-40-s001.docx-3-ARID1A

Genes (6): SMARCA4 HRAS EPHA5 MET RARB NTRK2
Column: CJP2-6-40-s001.docx-3-ATM

Genes (6): RASSF1 NTRK3 ERBB2 MGA JAK2 SOX2
Column: CJP2-6-40-s001.docx-3-BA13

Genes (6): STK11 RB1 MLH1 PDGFRA KDR ERBB4
Column: CJP2-6-40-s001.docx-3-BAP1

Genes (6): FBXO7 PIK3CA MUC16 KEAP1 RBM10 TNFAIP3
Column: CJP2-6-40-s001.docx-3-BRAF

Genes (6): KIT RET PIK3CG FBXW7 TP53 MYC
Column: CJP2-6-40-s001.docx-3-CDKN2A

Paper: PMC6966705
